Paper: PMC12752983
Source: Rummagene, which extracts columns of genes from supplementary tables. Genes are given as human symbols even where the study used another organism, and not in the table's order.

Column: pone.0339651.s002.docx-0-KEGG__NECROPTOSIS
Genes (160): IFNB1 CHMP4B SLC25A31 CASP8 CAMK2A IFNA16 EIF2AK2 IFNGR1 CYLD H2AZ1 VDAC3 BCL2 GLUD1 STAT1 H2AC17 TNFSF10 IFNA4 IFNA14 HSP90AB1 PPID CHMP6 BIRC3 MACROH2A2 H2AC15 H2AC13 PYGM AIFM1 STAT6 TLR4 IFNGR2 STAT5A PYGL RBCK1 CHMP4A IFNG DNM1L VPS4A VDAC1 CHMP1A PLA2G4C FTL JMJD7-PLA2G4B BAX FADD H2AB2 MLKL IL1A MAPK10 FAF1 PARP4 BIRC2 USP21 PLA2G4B IFNA5 H2AC1 IFNA13 H2AC25 IFNA8 TNFRSF10B IFNA1 PLA2G4D CHMP1B STAT3 H2AB3 SHARPIN TYK2 CFLAR IFNA6 IFNA10 SLC25A4 IL33 SPATA2 TRAF5 SMPD1 IRF9 PLA2G4A TRAF2 MAPK8 CHMP5 PYGB CAPN2 FAS CAMK2B XIAP TNFRSF10A STAT4 H2AC14 JAK2 TRADD PLA2G4E CYBB IFNA17 TLR3 RNF31 STAT5B IFNA21 MACROH2A1 RIPK3 PARP2 IL1B CHMP2B RIPK1 H2AC4 H2AC19 SLC25A6 IFNA2 PGAM5 HMGB1 SLC25A5 IFNAR2 H2AC11 ZBP1 H2AC21 TRPM7 H2AB1 H2AC7 TNFAIP3 JAK1 BID H2AC18 PYCARD PARP3 NLRP3 CAMK2G GLUL IFNAR1 CAPN1 CHMP7 SPATA2L CAMK2D CHMP2A TICAM1 H2AZ2 H2AC16 ALOX15 FTH1 STAT2 PPIA PLA2G4F H2AC12 H2AC8 H2AJ TNF TICAM2 TNFRSF1A MAPK9 GLUD2 IFNA7 SQSTM1 CASP1 CHMP3 H2AX VPS4B H2AC20 HSP90AA1 H2AC6 RNF103-CHMP3 VDAC2 JAK3 FASLG

Column: pone.0339651.s002.docx-0-REACTOME_PYROPTOSIS
Genes (27): CHMP4B CYCS GSDMD CHMP2B CASP3 HMGB1 BAX CHMP4C CASP4 BAK1 TP53 IL18 IRF1 CASP5 IRF2 CHMP4A CHMP6 TP63 IL1A GZMB IL1B ELANE CASP1 CHMP2A CHMP3 GSDME CHMP7

Column: pone.0339651.s002.docx-0-KEGG__APOPTOSIS
Genes (87): ATM FADD IRAK3 NFKB1 IRAK2 AKT1 PIK3CG BID BAX IL1A NTRK1 PRKAR1B IL1B IKBKG CASP9 PPP3CA CASP6 BIRC2 PIK3CA PPP3R2 TRAF2 MYD88 NGF BIRC3 TNFRSF10C DFFA CYCS CASP8 CHUK IRAK4 BAD DFFB PRKACA PRKAR1A TNFRSF10D TRADD PRKACG ENDOD1 PPP3CC IL3 EXOG NFKBIA ENDOG BCL2 PIK3R3 XIAP FAS PPP3CB IL1RAP CFLAR PRKAR2B MAP3K14 AKT2 RELA CASP3 TP53 PIK3R1 BCL2L1 TNFSF10 APAF1 PIK3CD TNFRSF1A AKT3 PRKAR2A CSF2RB PPP3R1 CHP2 PIK3R2 FASLG CASP7 IKBKB IRAK1 PRKACB PRKX CAPN2 CASP10 TNFRSF10B PIK3R5 IL1R1 IL3RA TNF AIFM1 CAPN1 TNFRSF10A CHP1 RIPK1 PIK3CB

Column: pone.0339651.s002.docx-0-HALLMARK_APOPTOSIS
Genes (161): TIMP2 CASP1 CAV1 GSR KRT18 MCL1 PPT1 FDXR BRCA1 TAP1 MGMT SQSTM1 PSEN1 PLAT IGFBP6 BID EREG CTNNB1 BCAP31 GUCY2D BGN IL18 PSEN2 TIMP1 BTG2 CFLAR IFNB1 GSN BCL2L11 BMP2 EBP BIK CYLD ANXA1 SMAD7 GSTM1 CASP6 DAP CD69 BCL2L1 TNFRSF12A BIRC3 FEZ1 CASP4 CD14 AVPR1A FAS CDC25B BCL2L2 CASP8 DNAJA1 IL1B ADD1 IFNGR1 AIFM3 MMP2 DCN BAX ETF1 ANKH RELA PLPPR4 DDIT3 SAT1 IER3 HMOX1 CCND1 ERBB2 PPP3R1 RHOB CASP2 MADD ERBB3 IRF1 TGFB2 F2R BMF EMP1 APP RARA LGALS3 HSPB1 SLC20A1 TNF BCL10 GNA15 ISG20 TIMP3 IFITM3 PEA15 CD44 SPTAN1 PLCB2 NEDD9 GPX3 PPP2R5B IGF2R HMGB2 DFFA LUM DNM1L PRF1 CCND2 IL1A PDGFRB BTG3 EGR3 CTH CDKN1A WEE1 TGFBR3 RHOT2 CREBBP DNAJC3 BNIP3L LEF1 GPX1 SC5D LMNA GADD45B SATB1 F2 GCH1 CCNA1 XIAP ATF3 PMAIP1 IL6 SOD1 CASP3 ROCK1 JUN H1-0 PAK1 DIABLO GPX4 GADD45A TNFSF10 RNASEL BCL2L10 DPYD PTK2 PDCD4 FASLG TXNIP DAP3 TSPO ENO2 CDKN1B CDK2 CASP9 HGF NEFH RETSAT CLU CD2 TOP2A VDAC2 CASP7 CD38 SOD2

Column: pone.0339651.s002.docx-0-REACTOME_APOPTOSIS
Genes (179): MAPK3 PKP1 TNFRSF10A E2F1 UBA52 TICAM2 PSMD10 VIM DBNL FADD H1-2 LMNB1 PSMB8 BMX PLEC PSMD2 BCL2L11 GSDME PSME2 PSMA2 TP73 HMGB1 PSMC6 PAK2 BCAP31 H1-4 C1QBP APIP CTNNB1 MAPK1 BIRC2 TLR4 PSMA7 DSP H1-1 PSMB9 PSMA1 TFDP1 PTK2 PPP3CC TP63 PSMD7 PSMC5 XIAP ROCK1 PPP3R1 PSMD5 GAS2 CYCS PSMF1 UBC AVEN CASP6 ACIN1 PSME1 STK24 PSMB7 UACA PSMD1 PSME3 BAX YWHAH PSMC3 OMA1 PRKCQ LMNA TJP2 CDKN2A BCL2 TRAF2 PSME4 BID TFDP2 MAPK8 FNTA PSMD3 OPA1 AKT3 PSMC1 TP53BP2 YWHAG APAF1 PSMA5 PSMD14 HMGB2 H1-3 GSDMD PSMB1 CD14 CASP7 DAPK3 BAK1 FAS ARHGAP10 PSMD12 PSMD6 PSMB10 PSMB11 DSG1 H1-5 DAPK1 YWHAZ PMAIP1 BAD DIABLO PSMA6 AKT1 DAPK2 TRADD UBB GSN H1-0 PSMA3 PSMA8 PSMB2 STAT3 CASP9 PSMC4 APC CASP8 APPL1 PSMB4 CFLAR RPS27A BBC3 LY96 TJP1 PRKCD PSMD9 AKT2 PSMD8 DCC MAPT CDH1 SEM1 UNC5B KPNA1 MAGED1 UNC5A STK26 KPNB1 GZMB TP53 PSMD13 DNM1L YWHAQ PSMA4 TICAM1 YWHAB PPP1R13B PSMB3 CLSPN YWHAE DSG3 DFFB TNFRSF10B BCL2L1 PSMD11 NMT1 PSMD4 PSMB5 SATB1 SEPTIN4 SPTAN1 CASP3 CARD8 TNFSF10 DYNLL1 OCLN PSMC2 RIPK1 DFFA ADD1 PSMB6 DYNLL2 SFN BMF DSG2 FASLG

Column: pone.0339651.s002.docx-0-PANoptosis_gene_set
Genes (485): CREBBP TRAF5 PIK3CG PSMA3 IL3RA PSMA4 IFNA16 UBC SLC25A4 PIK3CA TFDP2 H2AZ1 PSMD9 APP H1-0 TICAM2 BCL2 BMF CAMK2A H1-1 STAT5B DSG2 TNFRSF10C GADD45A VPS4A PLA2G4C PSEN2 DNAJC3 BNIP3L UBA52 RPS27A PSMC5 IFNA5 H2AC11 ATM MAPT FAS FAF1 PSMD10 MYD88 LUM MACROH2A1 H2AC1 STAT1 ERBB2 IER3 CASP9 PSMA5 PGAM5 IL1RAP CHMP3 CHMP4B GSDMD GLUD2 H2AX YWHAZ BIRC3 GAS2 APAF1 BAD CHP1 CLSPN JAK3 UNC5A IFNB1 IL18 PSMB3 LMNB1 SOD1 PSMD11 BBC3 DAP3 CDKN1B PPIA DNAJA1 GSR NEDD9 PSME4 TJP1 TLR3 AKT1 LMNA PSMD6 STAT2 PSMC6 BMP2 SLC25A5 SOD2 PRKAR1A LEF1 H2AC19 HMGB1 UACA ROCK1 PPT1 RNF103-CHMP3 TOP2A H2AC18 CARD8 IRAK2 GZMB CASP10 SPATA2 DSG3 CDK2 MCL1 HSP90AB1 HMGB2 IFNA14 RHOB EBP CD38 PSMD5 GADD45B BCL2L2 CASP3 DNM1L DFFB IRF2 H2AC15 TNFAIP3 PYCARD HSP90AA1 BAX IL1B TRADD ENDOG F2 PLCB2 CHP2 DAPK1 PTK2 ETF1 PIK3CB CASP2 GLUL STK26 BCL2L1 AIFM3 FADD EMP1 AVEN CD2 GSDME VDAC2 HGF MAPK8 BIK TP53BP2 DYNLL1 MACROH2A2 PARP4 PSMB9 CASP1 USP21 SATB1 H2AB3 GPX1 DSG1 H1-2 VIM WEE1 TIMP2 TICAM1 LY96 H1-3 PARP2 ELANE STAT4 PYGB CDKN1A H2AC16 ALOX15 GCH1 PPP3CC IFNA17 AKT3 IL6 CHMP4A CLU PLA2G4F CDC25B TAP1 PSMB4 CASP7 PLA2G4B VDAC1 KRT18 JMJD7-PLA2G4B PSMD12 IRF1 CSF2RB CYBB PSMA6 RIPK3 FASLG BCAP31 MAP3K14 SLC25A31 PSMC3 TLR4 TNFRSF10A PDGFRB KPNA1 YWHAG PSMD13 IRAK1 H2AB2 PSME2 DAP BCL2L10 BCL10 MAGED1 PSMA1 CTNNB1 BTG3 SMPD1 PSMB1 TRPM7 PSMD8 SFN DSP CAPN1 PEA15 SEPTIN4 LGALS3 IKBKB TIMP3 TNFRSF10D TJP2 BAK1 CASP5 JAK1 NTRK1 IRAK4 EXOG STAT6 CASP8 IFNA4 IL3 IRF9 BIRC2 IGFBP6 TNF CHMP1A PSMD4 IFITM3 H2AC20 H2AC8 C1QBP IFNA2 H2AC12 TSPO PSME1 HSPB1 RNF31 PIK3R5 YWHAH NGF UBB TXNIP SEM1 PLA2G4E DAPK3 PRKAR1B CHMP4C H2AC21 CAMK2D BRCA1 MAPK1 DCN CHMP2A PARP3 STAT5A FEZ1 NMT1 IL1R1 PLAT GLUD1 TYK2 YWHAE ACIN1 KPNB1 PSMD1 UNC5B APIP YWHAB EIF2AK2 H2AC7 PRKCQ H2AZ2 CHMP5 BMX PPP3CA ADD1 PSMB7 CDH1 ISG20 AKT2 CAPN2 PRF1 H2AJ CHMP7 CASP4 RARA VPS4B TP53 STK24 CCND2 TGFB2 IFNA10 STAT3 ENO2 IFNGR1 GNA15 MADD IFNA21 BTG2 FTH1 IFNA1 TGFBR3 H2AC17 PRKX BID F2R IFNG PLPPR4 MAPK3 DYNLL2 PRKAR2A FDXR JAK2 PSMC2 CHUK PSMC4 APC OPA1 PSMB10 TFDP1 PLEC ARHGAP10 AVPR1A SLC20A1 IGF2R CHMP6 SLC25A6 H1-5 CAMK2G PYGL SHARPIN H2AC25 RELA PPP3R1 CCNA1 PPP3R2 ERBB3 PLA2G4D TP73 TNFRSF1A IFNAR1 GUCY2D CD69 OCLN ZBP1 PSME3 CAMK2B FTL CFLAR PPP1R13B PSMA7 DBNL DIABLO DCC H2AB1 PKP1 RNASEL PRKCD CYCS PSMB6 MAPK10 VDAC3 CASP6 PSEN1 SPTAN1 PRKACB IRAK3 DAPK2 PSMD7 MMP2 PIK3CD IFNA13 NFKBIA IL1A OMA1 PRKACG DPYD PMAIP1 IFNA6 GSTM1 E2F1 ANXA1 H2AC4 EREG GPX4 CDKN2A HMOX1 EGR3 CAV1 CHMP1B PSMB2 H2AC6 YWHAQ H1-4 ENDOD1 APPL1 IFNA8 PAK1 GSN RIPK1 ANKH IFNA7 PSMB8 PIK3R2 RHOT2 SAT1 RETSAT SC5D PAK2 DFFA PSMD14 PSMF1 SQSTM1 PLA2G4A SMAD7 TNFSF10 PSMB11 PPP2R5B PSMA8 PRKACA H2AC13 ATF3 PPID IKBKG TRAF2 PIK3R1 H2AC14 MGMT IFNGR2 CHMP2B NLRP3 PSMB5 AIFM1 PSMA2 PDCD4 NFKB1 TNFRSF10B SPATA2L PSMD2 JUN XIAP PSMC1 GPX3 DDIT3 PPP3CB IL33 BGN PYGM MAPK9 TP63 CD14 NEFH CYLD RBCK1 PSMD3 IFNAR2 TIMP1 CTH PRKAR2B CD44 MLKL TNFRSF12A CCND1 FNTA PIK3R3 BCL2L11

Column: pone.0339651.s003.docx-0-Gene
Genes (8): HSPB1 CDKN1A JUN EMP1 IL1B GAPDH IL1A BTG3
